Paper: PMC12287412
Gene lists read by software from the paper's tables and supplementary files (Rummagene). Names were converted to human gene symbols, whatever the organism studied; row order is not kept.

Column: 41698_2025_1005_MOESM1_ESM.pdf-1-gene
Genes (54): PTGES3 TPI1 RPL34 JUN IGFBP5 FABP5 RPL37 NUSAP1 COTL1 POU5F1 CD24 FAU BTF3 TOP2A DDR1 SRSF2 CRIP1 FN1 MARCKSL1 HMGB2 MIF PARP1 IGFBP7 COL3A1 SOX2 H4C3 RPL22 CALM2 KRT18 BGN H2AZ1 KRT8 HSP90AA1 COL1A2 STMN1 VEGFB ADGRL1 COL1A1 TUBB BCL2 HMGN2 DNMT1 TYMS NCAM1 DDC BASP1 PCNA RPL32 UBE2C EPCAM UBA52 CLDN4 SOX4 TUBB4B

Column: 41698_2025_1005_MOESM1_ESM.pdf-2-COL6A2
Genes (54): HLA-DPA1 MYL9 HLA-DRA COL5A2 SPARCL1 MMP14 MYH11 C1QC C1QB CD74 LGALS1 SRGN COL5A1 THBS1 B2M ITGA1 COL4A2 TAGLN VCAN CDH11 COL8A1 SERPINH1 LYZ CD68 LAMA4 IFITM3 HSPG2 TPM2 MGP MXRA8 ITGB1 TGFBI COL12A1 COL6A1 TIMP1 TPM1 C11orf96 NOTCH3 COL6A3 APOE PDGFRB VIM COL4A1 APOC1 COL18A1 CTSD IFITM1 GSN CALD1 PSAP MMP2 THBS2 C1QA ACTA2

Column: 41698_2025_1005_MOESM1_ESM.pdf-3-TYROBP
Genes (49): ANXA2 CCR5 ARHGDIB CSTB SPP1 ALOX5AP HLA-DQA1 KRT19 HLA-DPB1 XBP1 FKBP11 GPNMB HBB CXCL16 KRT7 IRF4 B2M GLUL SLCO2B1 ITGAX CD300A FCER1G JCHAIN MMP12 LPAR5 ITM2B SCGB3A1 SAT1 CD38 SLPI SOD2 AIF1 MSR1 PIGR CSF1R MS4A6A ACP5 TNNT2 VIM CD53 MZB1 EGF IL16 CD14 ITGB2 PFN1 LGALS1 S100A4 PLD3

Column: 41698_2025_1005_MOESM1_ESM.pdf-4-CLU
Genes (54): KRT14 S100A9 COL4A1 SERPINA3 B2M ENG CSTB AZGP1 THBS1 CXCL17 LGALS3 S100A2 KRT8 ITM2B COL15A1 LCN2 CEACAM6 TACSTD2 CD74 AQP3 CCND1 IGFBP7 SPARCL1 S100A6 COL4A2 IFITM1 DMBT1 TM4SF1 ITGB4 CD93 ANXA2 MMP7 KRT17 KRT5 XBP1 VWF CD59 CD34 SAT1 TNFSF10 YBX3 LTF FLT1 IFITM3 CD9 AGR2 FCGBP KRT23 S100P RARRES1 VIM PECAM1 ANXA1 HSPG2

Column: 41698_2025_1005_MOESM1_ESM.pdf-5-INSR
Genes (55): HLA-DPA1 CLEC14A TNFSF14 S100A10 VWA1 PDGFB CLEC4A RGS5 IL7R YBX3 TCF7 AHI1 LYN TGFBR2 IGFBP3 ESAM CDH5 RGCC SPRY4 CCL11 KDR EFNB1 TIE1 NOTCH1 FGFR3 CTNNB1 GSN ACVRL1 CSF1R TLR2 IL32 CAV1 MTOR ARHGDIB LAMA4 RAMP3 ETS1 ITGA5 IFITM3 SMO BIRC3 COL18A1 RAMP2 B2M CCL8 IFI27 SERPINH1 LDB2 RPS4Y1 ADGRL4 ACKR3 MGP IFITM1 ITM2B LGALS1

Column: 41698_2025_1005_MOESM1_ESM.pdf-6-EPHB6
Genes (52): ITGAL ALCAM TNFRSF1A CDKN3 JAK1 FZD8 IGF1 FPR1 CD44 LGALS1 RAC2 CCL5 STAT1 PFN1 SH3BGRL3 IL16 ARHGDIB OAS2 NGFR PECAM1 PTPRCAP NKG7 STAT5B SRGN BST2 IL12RB1 S100A4 CD74 CD3D CD14 VIM ADIPOQ NLRP1 CST7 KITLG EZR CLCF1 IL2RG ACP5 SMARCB1 HLA-DRA IL32 CD52 FYN LTB SPOCK2 IFITM1 FYB1 GDF15 CD2 B2M CD3E

Column: 41698_2025_1005_MOESM1_ESM.pdf-7-IL2RB
Genes (20): CD44 CD48 IKZF3 CD3G CXCR6 CD53 IFITM3 NLRC5 ITGAE CXCL10 SLA TPT1 CD37 IFI44L CLEC2D ISG15 CCR5 CXCL9 PTPRC HLA-DPA1

Column: 41698_2025_1005_MOESM1_ESM.pdf-8-gene
Genes (53): HMGN2 NACA IL32 TOP2A FAU TPT1 HSP90AA1 H2AZ1 FFAR3 DDC EPCAM RPL37 CALM3 MKI67 H4C3 CRIP1 ENO1 CALM1 RPL22 ATP5F1E RACK1 HSP90AB1 HMGB2 STMN1 ARF1 PCNA EZR SEC61G GSTP1 NUSAP1 MARCKSL1 IGFBP5 TUBB4B MIF UBE2C UBA52 BTF3 BASP1 SOX4 SOD1 PTGES3 COTL1 KRT17 PARP1 CD24 PTTG1 TUBB TYMS HSP90B1 TPI1 CALM2 PFN1 ATP5F1B

Column: 41698_2025_1005_MOESM1_ESM.pdf-9-HLA-DRB
Genes (17): PNOC GADD45B IFITM1 RARRES2 CCR10 IL27RA COL1A1 TCAP ACP5 PTGES CCL5 CCR7 ELANE LPAR5 KLF2 LGALS9 PTPRCAP

Column: 41698_2025_1005_MOESM1_ESM.pdf-10-MP1
Genes (43): H2AZ1 HMGB2 RPL34 NUSAP1 RPL37 NCAM1 COTL1 RPL22 TPI1 CENPF CALM2 UBE2C TUBB MIF HSP90AA1 PCNA TUBB4B SOX4 CALM1 STMN1 DDC BTF3 BASP1 ENO1 PTGES3 TOP2A UBA52 CRIP1 HMGN2 RACK1 ATP5F1B FAU TYMS MARCKSL1 HSP90AB1 PROX1 PFN1 NACA PPIA CD24 ATP5F1E H4C3 GSTP1

Column: 41698_2025_1005_MOESM1_ESM.pdf-10-MP3
Genes (44): CFD FLT3LG EMP3 IL12RB1 TGFB1 FFAR2 KRT17 CCR7 NKG7 CEACAM1 TNFSF9 EPOR NCR1 PRTN3 TNFRSF12A FPR1 HCST ADGRE2 IRF3 CD209 IL11 NOTCH3 COL5A3 IL27RA LDLR GADD45B FFAR3 CD33 AZU1 GDF15 C5AR2 CEACAM6 CD70 CD37 KLK3 CD79A ICAM1 ELANE ICAM3 ADGRE5 ACP5 CXCL17 TCAP LMTK1

Column: 41698_2025_1005_MOESM1_ESM.pdf-10-MP4
Genes (27): LUM COL1A1 THBS1 TPM2 CALD1 TIMP1 COL3A1 BGN FN1 IGFBP7 PDGFRB COL6A2 COL1A2 COL5A2 COL5A1 COL4A2 VIM ITGA1 MGP ACTA2 COL4A1 MYL9 COL6A3 LGALS1 COL6A1 VCAN TAGLN

Column: 41698_2025_1005_MOESM1_ESM.pdf-10-MP6
Genes (18): PTTG1 CALM3 CDKN3 TOP2A H4C3 H2AZ1 MARCKSL1 NUSAP1 CENPF UBE2C TUBB STMN1 HMGN2 MKI67 CALM2 HMGB2 TUBB4B BIRC5

Column: 41698_2025_1005_MOESM1_ESM.pdf-10-MP7
Genes (20): C1QB CTSD PSAP B2M GPNMB MMP12 APOC1 TYROBP HLA-DQA1 CD68 CD74 HLA-DRA LYZ HLA-DPA1 APOE SRGN C1QC C1QA CXCL9 FCER1G

Column: 41698_2025_1005_MOESM1_ESM.pdf-11-genes
Genes (47): KRT17 CD1C LAMP3 TNFSF10 BMP4 COL6A3 TGFB2 MGP PNOC DLL1 FN1 BASP1 ZFP36 KRT7 FLT3LG PHLDA2 COL4A2 IL17D THBS2 LDLR PROX1 C11orf96 ICA1 BCL2 FFAR2 NDRG1 JUN FGF9 JUNB CD2 TLR5 EFNA1 GDF15 DUSP4 IFITM1 RAMP1 DLL4 BTG1 PRSS2 FZD1 SST G0S2 IL24 IL1RAP COL4A1 CHI3L1 FFAR3

Column: 41698_2025_1005_MOESM1_ESM.pdf-12-HCST
Genes (55): CD53 COTL1 ATP5F1B APOE CCL2 ADIRF IFI6 ITGAV PCNA HSP90B1 ENO1 PFN1 MIF PSAP TPM2 IFI27 RACK1 COL9A2 SQLE ADIPOQ DCN ATP5F1E LAMP2 RPL37 LUM GSTP1 FASN VEGFA PLD3 RPL32 MYL12A RPL34 VWA1 UBA52 LEFTY1 CDH1 S100A2 NACA RPL22 SPP1 CTNNB1 IGFBP5 H2AZ1 ALCAM YBX3 CD44 HSP90AA1 SOX4 CRIP1 ANXA2 ETS1 HSP90AB1 SOD1 CSTB COL3A1

Column: 41698_2025_1005_MOESM1_ESM.pdf-14-gene
Genes (49): CD24 POU5F1 DDR1 STMN1 BTF3 HSP90AA1 TOP2A ATP5F1B RAC1 KRT8 RPL22 APP LDHA UBE2C PCNA CRIP1 DDC NUSAP1 COTL1 NCAM1 JUN BASP1 TUBB4B DNMT1 SNAI1 PTGES3 CALM2 IGFBP5 SOX2 COL9A2 PARP1 HSP90AB1 ARF1 ENO1 NACA UBA52 RACK1 TPI1 TYMS SRSF2 SOD1 GSTP1 HMGB2 H2AZ1 CLDN4 ATP5F1E SOX4 EPCAM KRT18

Column: 41698_2025_1005_MOESM1_ESM.pdf-15-PGK1
Genes (56): DNMT3A FASN INSR HSP90B1 EPHB3 FZD8 TNFRSF1A ICA1 FABP5 RXRB BAX MKI67 INSIG1 PLD3 CALM1 MAPK14 EZH2 ABL1 SFN G6PD HDAC1 SST BIRC5 CALM3 NDRG1 ADGRG1 ADGRL1 BTG1 ALCAM HMGCS1 DLL1 IGFBP7 PLCG1 TOX CDH1 CXCR4 PROX1 CELSR2 PRSS2 PTK2 PDS5A AKT1 KITLG SLC2A1 PTTG1 EZR SEC61G BCL2 COL1A1 HEY1 LDLR VEGFB ACKR3 CD81 SMAD2 MAPK13

Column: 41698_2025_1005_MOESM1_ESM.pdf-16-VIM
Genes (52): TPM1 COL1A2 HLA-DPA1 PLD3 MGP C1QB GLUL CAV1 HSPG2 STAT1 CD74 TIMP1 SPP1 LGALS1 TAGLN SH3BGRL3 COL6A1 C1QA APOE BGN COL3A1 ITGB2 IGFBP5 SERPINH1 COL4A2 CTSD IFITM1 CSTB COL18A1 COL6A3 C1QC CD68 COL4A1 IL32 APOC1 CD14 FN1 ITM2B GSN TPM2 MYL9 PSAP C11orf96 ACP5 LYZ HLA-DRA SRGN IFITM3 COL6A2 ISG15 VIM THBS1

Column: 41698_2025_1005_MOESM1_ESM.pdf-17-TIMP1
Genes (45): CLU KRT5 YBX3 AQP3 CTNNB1 MT1X ITM2B ANXA2 KRT19 RARRES1 LCN2 KRT7 AGR2 MYL12A S100A10 EZR CXCL17 LGALS3 PIGR XBP1 CEACAM6 SAT1 IFITM3 S100A2 TNFSF10 IFITM1 CSTB CTSD IL32 SCGB3A1 TACSTD2 SOD2 AZGP1 LYZ THBS1 CD59 HLA-DRA CD74 SLPI KRT17 TM4SF1 NUPR1 ANXA1 CD9 CCND1

Column: 41698_2025_1005_MOESM1_ESM.pdf-18-GLUL
Genes (9): SPP1 GSTP1 NDRG1 BST2 GSN PLAC8 MT2A SQSTM1 IFI27
